Paper: PMC12584476
Source: Rummagene, which extracts columns of genes from supplementary tables. Genes are given as human symbols even where the study used another organism, and not in the table's order.

Column: 13073_2025_1567_MOESM1_ESM.pdf-30-RALGPS2
Genes (34): CLEC10A, CSF3R, C1QC, CTSS, VCAN, HLA-DPB1, C1QA, APOC1, LST1, LYZ, LOC102723407, FCN1, IFI30, HLA-DRB1, FCGR3B, TYROBP, AIF1, C1QB, HLA-DPA1, HLA-DQB1, S100A9, LGMN, CD1C, FTL, CST3, APOE, G0S2, CTSB, S100A8, SPP1, FCER1A, HLA-DQA1, HLA-DRA, SELENOP

Column: 13073_2025_1567_MOESM1_ESM.pdf-31-IFITM2
Genes (43): SPP1, FABP5, REG3A, TYMS, SAT1, DEFB1, STMN1, SERPINA3, CELA3B, CTRB2, FXYD2, PRSS2, TFF3, CELA3A, PLA2G1B, A2M, RAMP2, TNFRSF10C, CD320, PLVAP, HMGN2, CLDN10, MMP7, CLPS, H4C3, ANXA4, LCN2, TUBA1B, SPARCL1, PRSS1, H1-5, PNLIP, H2AZ1, CTRB1, HMGB2, NAMPT, SLC25A37, RRM2, TUBB, CLU, S100A8, CMTM2, IFI27

Column: 13073_2025_1567_MOESM1_ESM.pdf-32-IGFBP4
Genes (37): PCSK1N, RPS29, GHRL, TIMP1, CRIP1, COL3A1, SST, APOD, CHGA, SFRP2, TNFRSF13B, MARCKS, RBP4, AIM2, TTR, BACH2, MGP, IL4R, CLEC3B, CD69, HVCN1, CD82, GCG, SELL, ITGB1, TCL1A, TAGLN, BTG1, LUM, CHGB, FCER2, DCN, INS, NIBAN3, SCG5, C7, IGFBP7

Column: 13073_2025_1567_MOESM1_ESM.pdf-33-S100A4
Genes (29): HCK, GAPDH, ZEB2, ACTG1, DAPP1, RGS13, AHNAK, PPP1R14A, CAPG, HCST, MARCKSL1, S100A10, IFI30, IRAG2, CRIP1, CIB1, FGR, HMCES, S100A4, ELL3, ANXA4, LMO2, TXNDC5, FCRL3, DHRS9, MEF2B, RFTN1, S100A11, FCRL5

Column: 13073_2025_1567_MOESM1_ESM.pdf-34-JCHAIN
Genes (34): PPIB, GNG2, CCL4L2, HSP90B1, YWHAH, SLC40A1, CXCL9, NR1H3, CD5L, EBI3, UBD, ALOX5AP, LGALS1, HTRA1, PLA2G2D, MS4A6A, TREM2, CHIT1, FEZ1, FTH1, RARRES1, CXCL13, APOC2, LYZ, SPARC, CCL3L1, BASP1, S100B, OLFML3, MMP9, PPM1N, PTGDS, SPP1, SELENOP

Column: 13073_2025_1567_MOESM1_ESM.pdf-35-MS4A4A
Genes (34): FCN1, CD163, AIF1, PDK4, TCF7, RNASE1, EMP3, AHNAK, LEF1, TRADD, LIMS1, ACTN1, FYB1, FBP1, PASK, ITGA4, MRC1, SELL, CCR7, MT1X, S100A9, S100A4, RNASET2, GPR183, GIMAP4, ANXA1, CTSC, S100A8, CRIP1, S100A6, AQP3, RPS13, EEF1B2, S100A10

Column: 13073_2025_1567_MOESM1_ESM.pdf-36-IL7R
Genes (39): GZMK, HLA-DRB1, IKZF2, IL7R, PGA3, GZMB, RTKN2, PTGER2, HLA-DRB5, GNLY, TNFRSF4, CST7, NKG7, CTLA4, CD74, PRF1, FOXP3, STAM, CCL5, HOPX, KLRG1, GZMH, GBP5, LYAR, RGS1, CX3CR1, S100A10, S100A11, LGALS1, TIMP1, ANXA1, CXCR3, IL32, GZMA, TNFRSF18, FGFBP2, VIM, TIGIT, LGALS3

Column: 13073_2025_1567_MOESM1_ESM.pdf-37-SRGN
Genes (37): IRF7, BATF, MAL, LEF1, IFIT1, LDHB, GBP1, SELL, IL21, NOSIP, NMB, CD27, CXCL13, ACTN1, IFI6, LY6E, ISG15, AIF1, CLDND1, ITM2A, GZMK, HLA-DRB1, MX1, LAG3, STAT1, SRGN, DUSP2, TCF7, OAS1, CCR7, CXCR3, PDCD1, TOX2, MT2A, CD200, CD74, COTL1

Column: 13073_2025_1567_MOESM1_ESM.pdf-38-HLA-DRA
Genes (28): CD69, EFHD2, FGFBP2, FCGR3A, PRF1, CAPG, IL7R, GZMH, SLC4A10, KLRB1, LTB, CX3CR1, FOS, NCR3, AQP3, CCL4, GNLY, CCL4L2, CKLF, SOCS1, XCL1, KLRD1, TYROBP, GZMB, KLRC1, JUN, NKG7, CEBPD
